Gene lists read by software from the paper's tables and supplementary files (Rummagene). Names were converted to human gene symbols, whatever the organism studied; row order is not kept.

Genes (10): ADAMTS5, ADRB1, APOE, CASP7, KCNE2, RLBP1, SEBOX, SLC1A3, STRIP2, VSTM2B
Column: mmc2.docx-6-Cell_type_müller_glia_cells_2945

Paper: PMC10791572
